Paper: PMC11307936
Gene lists read by software from the paper's tables and supplementary files (Rummagene). Names were converted to human gene symbols, whatever the organism studied; row order is not kept.

Column: mmc2.xlsx-Gene_List-Monogenic_IBD_n_99
Genes (99): TGFB2, JAK1, ANKZF1, ORAI1, TGFBR2, CYBB, CD40LG, PLCG2, G6PC3, RTEL1, SKIC2, SH2D1A, ADAM17, SLC7A4, IL21, PTEN, TGFBR1, RIPK1, RFX5, ZBTB24, CASP8, MASP2, PIK3CD, IL7R, IKBKG, NLRC4, IL10, IL2RA, SLC37A4, FCN3, TRNT1, STXBP3, MVK, IL10RA, RFXANK, CTLA4, WAS, HPS4, DOCK8, MEFV, AP3B1, IL10RB, GUCY2C, ADA, XIAP, ARPC1B, TGFB1, RAG1, SYK, RBCK1, SLC9A3, RAG2, DKC1, SLCO2A1, CD3G, RFXAP, LRBA, IL2RB, NCF4, FERMT1, STAT5B, HPS1, TNFAIP3, IL2RG, BTK, PLA2G4A, POLA1, STAT1, LIG4, NPC1, STXBP2, PIK3R1, ELF4, ITGB2, ALPI, STIM1, HSPA1L, NCF1, NCF2, DUOX2, TRIM22, STAT3, ITCH, UBR5, DCLRE1C, CYBA, CD55, NOX1, AICDA, COL7A1, FOXP3, MALT1, WDR1, NFAT5, ZAP70, SKIC3, ICOS, TTC7A, HPS6

Column: mmc2.xlsx-Gene_List-IBD_GWAS_n_438
Genes (429): IL19, MTMR3, TXK, RNF186, TRPT1, SELP, PTPRC, FASLG, STAT5B, FOSL2, MSTO1, TMEM50B, CARD9, SIPA1, GALC, PTK2B, PTGIR, NLRP2, TEF, ITCH, PROCR, IL1R1, MANBA, HGFAC, GPR35, ZNF831, ERAP1, LPXN, ITGAL, GPX4, SULT1A1, IL17F, CARD8, KIF21B, RASGRP1, ANAPC2, NR4A3, PLA2G2E, DBP, FADS2, STK4, ITGAV, RIMBP3, ATG4B, KLF3, EPO, PNKD, GBP2, HLA-DQB1, SENP1, CISD1, APC2, EPX, TEC, IRF4, ADA, IRF8, CCL1, JAK2, NBN, SLC25A23, STAT3, IFNAR1, UPP1, PPAN-P2RY11, CXCL1, GBP4, TNFRSF14, CD27, RPS6KA4, NANOS2, ERRFI1, UCN, SP140, CXCR2, RORC, FAXDC2, SLC26A3, FBXL13, IKZF3, IL18R1, SH2B3, DNMT3B, IP6K1, IL21, GPX1, DUSP22, CCL7, IL26, MUC19, ZFP36L1, IL24, ADCY7, SLC11A1, DUSP1, RUNX3, RPS6KA2, BSN, CEP43, TNFRSF6B, YDJC, HLA-DRB1, NCF4, INSL6, CXCL2, TBC1D1, SLC68A1, DUSP16, IL31RA, TAB1, TAPBP, FCHSD2, ZFP90, TNNI2, GNA12, TNPO3, IFIH1, IL33R, CALM2, HNF4A, IL17D, UBE2L6, PARK7, UBE2L3, HSPA6, SLC2A4RG, SMAD3, CEP250, PHACTR2, CREB5, TNFSF8, SLAMF1, AKAP1, IPMK, LIME1, SLC22A5, TAB2, CNTNAP2, SOX11, NLRP7, L3MBTL2, IDS, CXCR1, ZGPAT, NOS2, SLC10A4, REL, HLA-DOB, PSORS1C1, GSDMA, RAPGEF3, MARCHF7, IL17B, ELF1, IL22, SPRED1, USP1, S1PR1, CCL13, JRK, OSM, CARD11, MMP9, TAP2, GART, BORCS5, ZPBP2, SKAP2, ATG16L1, IL4, IL2RA, LACC1, PLAU, VKORC1, HLA-DQA2, ADAM30, PLA2G2A, FLRT1, DOK3, SPHK2, ARHGAP45, BCL11B, OSMR, HLA-DQA1, EIF3C, STARD10, WBP4, FCGR2A, NLRP12, PTGS2, LIFR, ERAP2, IFNGR2, HEXIM1, RABEP2, SNU13, IL6ST, MAML2, IL36R, PLCG2, FCMR, ZPBP, RNASET2, AHR, CCR2, ICAM3, ITLN1, DUSP5, CPEB4, TMBIM1, FOXD1, REV3L, ENTR1, MID1IP1, CHADL, SELL, PTPN22, IL10, S100A10, DAP, ATF4, TAGAP, IL20, DLD, UQCC1, TMEM174, KIR2DL1, FADS1, DPP4, HLA-C, PDCD1, MAP3K8, IL27, TNFAIP3, PIGR, CTSW, PTPN2, SELENOP, AIRE, CD6, RIT1, TMEM171, CRTC3, SPRED2, ICOS, TNFRSF4, MAPKAPK2, LPP, FYN, CCRL2, GPR183, NFKB1, UCN2, TRAF3IP2, NFKB2, SELE, CD28, PTGDR2, LGALS9, VDR, IFNG, CREM, MMEL1, LIF, CNTF, INSL4, PTGER4, MYADM, ATXN2, CCL11, CD226, ICOSLG, TNFSF18, SANBR, TSPAN14, CALM3, LY75, SNX32, LITAF, NKX2-3, CSF2, RBM6, PPP1R15A, MST1, IL13, NUPR1, CTLA4, F11R, SULT1A2, CD5, CCR6, TNFRSF18, TNFSF11, PRKAB1, NDUFAF1, MST1R, TST, IZUMO1, FCGR2B, PMPCA, VAMP3, OTUD3, MAPK1, TYK2, STAT1, SLC25A15, CEBPG, IRGM, PMM1, ATG16L2, TNIP1, JAZF1, PDLIM4, FOSL1, CTSZ, PRPF31, SPRY4, ITPKA, CD244, FYB1, NDFIP1, STAT5A, CXCL6, SOCS1, RELA, FCGR3B, GSDMB, IFNAR2, TAP1, JRKL, UBQLN4, EPHX2, NOD2, DOK6, CD48, FCGR3A, ARPC2, SLC22A4, PF4V1, PF4, NFIL3, DEMA1, SMNDC1, PLA2R1, CEBPB, GBP1, APOC2, CCL2, GPR65, TNFRSF9, TNFRSF1A, SMAD7, LNPEP, BTBD8, ITIH4, ITGA4, ALDH2, NXPE1, CCR3, TRIB1, LTF, FCHO2, RFTN2, CD40, STAT4, PRKCD, CCDC88B, CCDC116, PFKFB4, PLA2G4A, NXPE4, IL3, SLC9A3, CCL20, TRIM8, PRKCB, IKZF1, PLCL1, TRIM35, NFKBIZ, ADCY3, IL5, PSMB9, RIPK2, RMI2, PEDS1-UBE2V1, CCR5, IL23R, BABAM2, MYO9B, ADAM15, NFATC1, IP6K2, IL15RA, HCK, IRF5, FOS, IL12RB2, IL10RB, ICAM1, MYRF, LTBR, PTPN1, PRXL2A, SMURF1, IRF1, IL12B, TUBD1, INPP5E, ITGB8, LSP1, TNFSF15, CCR1, CXCL8, CXCR5, CXCL3, USF1, IL1R2, FUT2, C1orf53, RPS6KB1, SLAMF8, MLH3, IL18RAP, USP4, IL2, CXCL5, ORMDL3, GGT7

Column: mmc2.xlsx-Gene_List-PID_n_400
Genes (394): IRF2BP2, RNASEH2C, NSMCE3, ARHGEF1, CEBPE, ADA, C8B, SPINK5, TRAF3, CLPB, MOGS, FANCA, IRF7, CSF3R, NLRP2, CFP, CD79B, B2M, TYK2, BACH2, TNFRSF1A, PRF1, LYST, TFRC, FANCL, NLRC4, USB1, IRF3, CFI, SLC29A3, DCLRE1C, HMOX1, IFNGR1, G6PD, FANCF, IRAK1, TREX1, ZBTB24, ARPC1B, TGFBR2, NLRP12, JAGN1, SAMHD1, MALT1, MSH6, RORC, LAMTOR2, CFHR1, PIK3CD, ISG15, C1QC, TRNT1, IL17RC, ORAI1, C1R, MYD88, POLR3F, POLE, RNF168, G6PC3, WIPF1, SLC46A1, IRF4, THBD, PALB2, POLD2, IFNAR2, NBAS, MRTFA, CFTR, GATA2, CFHR5, FASLG, IL23R, FANCB, DKC1, CTC1, C8A, FANCE, IL36RN, DNMT3B, TAP2, SLC39A7, CFB, PGM3, CLCN7, ERBIN, TTC7A, DOCK8, VPS13B, AICDA, SH2D1A, SAMD9, CD3D, TGFB1, TP53, CXCR4, CTSC, ACP5, CD55, ADA2, LPIN2, TNFRSF4, CYBA, FCGR3A, C3, IL2RB, CD8A, NLRP1, TGFBR1, BLNK, TCIRG1, COPA, CASP10, NCF1, CD3E, CD70, OAS1, RBCK1, CIITA, IKBKB, IRF9, IL2RA, TBX1, ADAR, SEMA3E, IL7R, C1QB, TMC6, NFKBIA, STXBP2, SLC37A4, RIPK1, FANCI, FOXP3, NOD2, UBE2T, NCSTN, PSMG2, RELA, C1S, C7, SRP72, CHD7, FAAP24, TBK1, RHOH, IL21R, TINF2, IKBKG, STN1, RNF31, VPS45, EXTL3, OTULIN, SPPL2A, INO80, IGLL1, TRIM22, CD81, STAT2, ZNF341, SLC7A7, TPP2, LCK, ACTB, NHP2, MASP2, ATM, NFAT5, PIK3R1, PSTPIP1, CD40LG, CFHR2, MYSM1, ERCC4, DOCK2, CCBE1, RAG1, WRAP53, POLE2, TNFAIP3, NFE2L2, PLEKHM1, IL2RG, RFXAP, CYBB, CFH, CARMIL2, CR2, XIAP, MVK, MTHFD1, REL, JAK1, STK4, MCM4, KMT2D, HAVCR2, CD247, IL10RA, KDM6A, PNP, IRF8, CD19, MAP3K14, DNASE1L3, CDCA7, BRCA2, IL17RA, SH3BP2, CSF2RA, TAP1, HAX1, CARD14, TNFRSF11A, UNC93B1, IL1RN, CD46, NCF2, ELANE, NHEJ1, AP1S3, PRKDC, IL6ST, RAD51, CFHR4, CD40, IL10, ERCC6L2, POLR3C, PMS2, IFNGR2, TNFRSF9, SRP54, CORO1A, NCF4, ITCH, POLA1, C5, TICAM1, IL18BP, BRCA1, IL12RB1, FANCD2, SMARCD2, IL10RB, WAS, LRBA, FERMT1, RASGRP1, KMT2A, C2, RPSA, PEPD, TMC8, PSENEN, ACD, BCL10, MEFV, NLRP3, PTPRC, EPG5, SMARCAL1, MAGT1, CD79A, PSMB8, FCN3, LIG1, MSN, PTEN, ICOS, PLCG2, APOL1, STAT5B, SEC61A1, FAT4, IFIH1, CD3G, RELB, LAT, PSEN1, IFNAR1, TNFSF12, TERT, TCN2, TNFRSF13B, OSTM1, IKZF1, IL21, CSF2RB, AIRE, PARN, AP3D1, RAG2, CD59, CFHR3, CIB1, NFKB1, SERPING1, CYBC1, RANBP2, XRCC2, IL17F, CTLA4, MAD2L2, FANCC, CASP8, TNFRSF13C, CD27, ADAM17, BLM, FADD, PRKCD, RAB27A, GFI1, RFXANK, STING1, RFWD3, EFL1, TNFSF11, BTK, LIG4, CTPS1, HYOU1, C8G, TAPBP, USP18, RAD51C, ITGB2, DNASE2, SP110, AK2, ALPI, MS4A1, GINS1, STAT1, POLD1, STAT3, CARD9, IL6R, STIM1, POLR3A, ATP6AP1, FCHO1, BCL11B, IL12B, SAMD9L, SKIC3, TIRAP, NFKB2, SLX4, TNFRSF6B, RAC2, BRIP1, TRAF3IP2, IRAK4, IL12RB2, FOXN1, FANCM, SNX10, CARD11, SLC35C1, RNASEH2B, SBDS, TOP2B, SH3KBP1, AP3B1, UNG, HELLS, UNC13D, TCF3, CFD, WDR1, DBR1, C1QA, C6, SKIC2, RNASEH2A, ZAP70, RFX5, NOP10, RTEL1, TLR3, NCOR2, DEF6, ICOSLG, ITK, DNAJC21, C9, STX11, FPR1, FERMT3, JAK3

Column: mmc2.xlsx-Gene_List-CDG_n_468
Genes (465): GRIN1, PTPRJ, LRIG1, POLR1D, GATA5, OPTN, SMAD1, IRF7, SEM1, RALGDS, NHLRC1, FANCA, SSTR5, FAS, COL1A2, CARD9, PPARA, IRS2, IL6, LPAR6, FASLG, RAD52, MYB, DRD4, FANCB, HSPB1, NTRK1, TLR7, CHRM3, CD8A, ITGA4, ACOX1, CD81, DIABLO, VAV3, TIMP3, PLXNB1, TBXA2R, PRKACA, PTEN, PIK3CD, SMARCC1, ORC1, PROK2, FN1, CASP10, NGF, HRAS, CD79B, PTH, SNRNP200, CREB1, LY96, GNAQ, CBLB, AVP, NCSTN, IRF4, DMD, DAB2, SQSTM1, CES1, DLL1, HLA-DRB1, EGF, TGFBR2, BLK, UBE2B, PKD1, SMAD7, ITGB2, NHERF1, VCL, EFNB1, NR3C1, EDN1, MRE11, NKX2-5, XPC, RAF1, UBE2A, ERCC2, CRADD, SMARCC2, ITGA6, ADAR, CDKN1B, GCGR, HOXA11, HELQ, NLRP1, VEGFA, SH2D1A, CYLD, TGFB3, SMAD4, PYY, NMU, HTR2B, HTR2A, C3AR1, CFH, BTK, PARP1, GNRHR, MYL4, FANCC, CASP1, CASP2, MAP2K2, RUVBL1, ITK, FANCL, TNFAIP3, MADD, IRS1, ZAP70, INS, GFM1, NTRK3, RET, MYH11, BUB1B, TAB2, NGFR, FEN1, MSH2, ADAM17, CD46, PDYN, NTRK2, ORC6, ETHE1, RAPSN, PROKR2, PROKR1, TLR4, KIT, CDT1, FPR2, EHMT1, ATM, TGFBR1, PROK1, CREBBP, BAX, RPS15, DDB2, SCNN1G, DHFR, PRPF8, SOS1, ADAM10, NOD2, CD3E, FANCI, TSC2, APC, CFI, GRM1, TLR9, PRKD1, OPRL1, TGFB1, BRIP1, CHMP2B, KISS1, TREX1, CTF1, CD19, TNFSF11, PTPN11, CIAO1, MCM4, ITGA2B, ACTB, FFAR1, MET, TRAF6, TNFRSF4, ITGA9, PTAFR, CCM2, ASCC3, POLR1C, SAA1, IRAK3, LIG1, GFAP, SUPT16H, HMGA1, NEDD4L, NPY2R, PLA2G4A, ACTN4, NOS3, NUP62, MSH6, GH1, PIK3R5, SMPD1, EPM2A, CTDP1, BRCA2, CD247, ERCC3, FADD, RPS19, HNF4A, CDC6, AKAP9, CTSD, ERBB2, CFD, SOCS3, RB1, CSF2RA, DNMT1, IRF8, GHSR, CALM2, TERT, STIM1, SMAD9, CAVIN1, HSP90AA1, AGTR1, EGFR, CIITA, CDK5RAP2, CASR, EPOR, TNFRSF10B, SCN3B, FANCM, ERCC6, MLC1, STAT1, XRCC4, CDCA7L, IL2RG, CHMP4B, SMARCB1, JAK2, CAMK4, HAMP, USP15, ENO3, TRADD, TRAF3, B2M, NHEJ1, HGF, STAT3, WRAP53, RAC2, CASP3, EPX, HCRTR2, TP53, ATR, RDX, EP300, NCKAP1, PHKG2, EFTUD2, EOMES, NRAS, MLH1, MPL, DCC, TRHR, PER2, PML, USP9X, PMS2, NLRP3, CALM3, FANCD2, MLH3, CLCF1, SMARCA4, SCNN1B, BLM, POMC, SORT1, SMARCE1, BMP4, FZD4, TLR3, FANCE, RASA1, GNRH1, CD79A, BRAF, ANTXR1, CAV1, TREM2, ITGAM, TPO, CD3G, CALM1, GNAI3, FGFR1, HIF1A, TYROBP, APP, SP7, PIK3CB, XPA, LRP2, GRM6, AFP, ARPC3, ECM1, AGT, RGS9BP, REV3L, CABIN1, TACR3, LIF, RSPO1, SH3BP2, LRP6, MYC, ESR2, STEAP3, SLTM, RPS27A, NOTCH1, PER1, CD40, PDGFRA, EPO, TNFRSF1A, VHL, MYO1C, HLA-C, CDKN2A, PCNT, MRPL36, RSPO4, HTR1A, APEX1, SMAD6, CASP8, RAC1, BRCA1, HACE1, IL21, GPS1, CHRM2, ORC4, PTCH1, ITCH, NPFFR2, STAT5B, AURKA, PRKCA, EDNRB, CAPN3, DIS3L2, CD14, FANCG, MYD88, PRKAG3, PRKCG, MAX, CHUK, MAP2K1, FASN, CDKN1A, C3, PIN1, BDNF, GH2, C5, DROSHA, EDNRA, ILK, JUN, ERCC1, MTNR1B, TYRP1, LEP, CR2, NTF4, CXCR1, TAC3, BMP2, STING1, XIAP, EIF4G1, AKT1, CNR1, GATA3, LMNA, CD3D, TICAM1, FANCF, CBL, INSR, IKBKG, ROCK2, NDRG1, MT2A, IL10, KNG1, BARD1, MDM2, ATF3, DDX20, ERCC5, RNASEL, NANOS3, CUL3, FLT1, IGFBP7, IRF6, ESR1, NFKBIA, HCRT, SCNN1A, IGF1R, TLR1, IL2RA, MYH14, ERCC4, CSF2RB, IL12B, CR1, CRIPTO, HOXA10, P2RY12, CIC, ARID1A, WRN, MAD2L1, EBAG9, SMAD3, C4A, RPS10, HMGA2, ABCB7, POLD1, GRM7, BAG3, DRD2, CCR5, ABCB1, TYK2, AAAS, KISS1R, ACTG1, MTNR1A, MAP3K1, ERCC8, DAZL, PIK3R1, JAK3, CFTR, TAS2R3, PALB2, PRKAG2, ACVR1
